Source: Rummagene, which extracts columns of genes from supplementary tables. Genes are given as human symbols even where the study used another organism, and not in the table's order.

Genes (5): HBS1L, PPP1R12B, GLT1D1, DNM3, TCERG1L
Column: 10519_2022_10126_MOESM1_ESM.docx-12-Gene
Caption: Supplementary file1 (DOCX 25378 kb)

Genes (769): FNDC3A, OPCML, COL23A1, HSPH1, PLCL2, XRCC5, RPS6KC1, RPRM, AP2A2, FRA10AC1, GNA14, RBFOX1, GABBR2, TMC1, FHIT, ERBB4, KIF2A, RIMKLB, BCAS3, FARS2, CDH23, LPP, TMCC2, TNFSF10, IL4R, PROM1, NCOR2, EFCC1, NRCAM, CUX1, WDR27, ELF2, TELO2, ITPK1, FAM107B, ANK3, HIVEP2, DRC9, RAB27A, FBXO15, NETO1, TAFA2, DHX35, SNX2, DHX15, HDAC5, MS4A3, MPP7, IRF2BPL, MUC17, NRG3, MSI2, B3GALT5, ZNF778, SPMIP9, CFAP96, ABI2, NCDN, NPFFR1, SKAP2, ANP32B, COQ2, ACADSB, ST18, BRCA2, SIK3, SEMA3A, PLCXD3, OR5AS1, BBX, MYOCD, UNC5CL, ILRUN, ACYP2, CAP2, MCM2, SDK2, FOCAD, SLC44A5, C1orf54, KCNMA1, TAS2R42, MRPS10, MYO5A, NECTIN3, GALC, KBTBD3, RUBCN, RABGAP1L, ARHGAP32, THSD4, PIK3C2A, SYBU, PAX5, ANKRD28, BCAR3, PEPD, CR1L, TPK1, NEK10, PDPN, ADARB2, RXFP1, PTPN4, HIPK2, TBR1, MYO5C, AMPD1, CREB5, IFT140, RNF38, ARHGAP20, FAM184A, SMAD4, GOLGA4, CLPB, SOX5, HTN3, ESF1, GART, CA10, GRM8, FAAH, MED10, MYH10, DMTF1, N4BP2L1, FGFR2, DCLK1, SVEP1, LAMA4, TEC, GRB10, RAB28, H4C1, EFCAB12, SYT17, CCDC39, PGPEP1, SRP68, TNS3, EPS15, BCL11A, SYTL3, SHPRH, IFRD1, IL17RD, UBR5, SBSPON, MME, GLS2, OLR1, DPP4, BSN, PANX2, TLK1, LPCAT3, LINGO2, RAB31, CTBP1, KCNA2, FLT1, USP3, FLRT2, MARCO, UHMK1, FAM20A, IL15RA, TNNI2, ACTN1, RPH3AL, ME3, LATS1, PLIN1, EIF5A2, GNB1, PCCA, NDUFAF1, AHCYL2, PLEKHS1, SORBS2, PRDM16, HS2ST1, SNX4, KERA, RBP7, MIB1, PSMB2, STEAP1B, CYLD, FOXO1, GRIN2A, PDZRN3, COL11A2, CNTFR, FANCC, ETV6, AQP7, ART3, TES, POU6F1, ENPP3, SUSD1, PPP2R5A, FHAD1, NSD1, E2F3, BOLL, CARF, CUEDC1, ADAM23, ARHGAP15, SLC22A15, SCLT1, STAU2, NFIB, KRT6A, ARL15, CLVS2, SYNE1, TMEM232, CREBL2, PEG3, DROSHA, EMP1, GGT1, LHX5, SPG7, COX17, LARP4B, HACD2, ADGRA3, SCAPER, PRXL2A, RANBP9, HEATR1, ST8SIA4, ENO1, VWA8, SHANK2, DZIP1L, HECW2, SPEF2, NLE1, INPP4B, TPD52, TENT5A, CYP4Z1, LAMTOR5, OSBP2, DTNA, SPATA13, DLG2, DNM2, ELAPOR2, WWOX, ATXN7L1, UPF3A, OR4D1, SLC22A23, SLC25A32, TTLL4, RAC1, GNAI1, VEGFC, NPPB, ATXN7, SF3B3, GPBP1, AOPEP, CRAMP1, MLIP, PALLD, JAZF1, SUN1, ANO1, TCF7L2, LVRN, OXGR1, SSU72, NUB1, EXOC6B, MBOAT7, OR2AG1, GRID1, NBAS, ROBO1, MYO1D, NCEH1, ZNF567, COL28A1, SLC4A3, PLXNB2, ABCA5, PCBD2, NCOA7, EML5, MATR3, RAB33B, ATP8A2, SMCHD1, DNAJC13, GRIP2, ZNF608, GLIS1, GNG7, NIN, BDNF, GPR157, SPECC1, RCVRN, ADCY2, DUSP16, SLC7A5, RAPGEF5, TRIM26, BMP2K, UBN1, SH2D4B, EPYC, TSBP1, SLCO3A1, ZDHHC13, ZPBP, BTBD9, DUSP14, NTN1, RHOH, MFSD2B, RBPJ, GLIPR2, CNST, NRXN1, PLA2G6, FBXO11, GEM, ZC3H12D, PLEKHH1, PTPN14, MANBA, FHOD3, JADE1, ABCC5, SAV1, CD28, CGAS, TNRC18, ZRANB1, STK32C, AKAP12, UPP2, EPC1, DLGAP5, ESRRB, ENTREP1, RPS6KA2, HAGH, MAJIN, KLHL35, INO80C, DCBLD2, MRC2, ANKRD55, FOXK1, KCNT1, GAREM1, MYO1B, USP43, PCDH7, SNX10, PANK4, TENM4, SH3YL1, NRP2, TRIO, FOXP1, NEURL1, DDX46, DOCK9, KLHL27, R3HDM2, AGAP1, PRDM5, IGSF11, API5, SYT1, ITIH5, DDR2, TMEM131L, TMEM61, ZNF644, PANK2, ADAMTS16, CHRM5, TAFA4, KAT8, KRT23, TP53INP1, CNOT1, TMEM123, ZNF564, MUC19, LTBP4, CAMKMT, ITGB1, PHLDB1, RCAN1, FOXN1, BCL2L14, SYNGAP1, CCDC70, MTCL1, SWT1, RYR3, SLC4A7, OTOL1, VAV2, KCNN3, TPD52L2, RNF170, GIT2, TRIM41, CST7, SYNE2, CRIM1, RANBP17, OR10H4, CDH10, SSBP2, CAPN2, LRPPRC, EEF1AKMT2, EML4, MAGI2, CBFA2T3, PIWIL2, FGGY, MEOX2, SORCS1, CALD1, PHLPP1, PRKAG2, PPP2R2A, STK33, B4GALT5, KIF13B, ABCA1, PRKCA, C5, BMP4, PACSIN2, HSDL2, CFAP251, MKKS, MYH15, ARHGEF12, GRK3, LAMA3, TMEM218, GNAL, LMX1A, ZNF112, REX1BD, MYOM2, STMP1, ABCA8, POLR2D, CFTR, IFFO2, HAS1, TCN2, ARHGAP21, DNAH14, ARHGAP26, B3GLCT, PLEC, TTC21B, SUSD2, ABCA13, YWHAQ, MCF2L2, SNTG1, ZNF385D, CEP85L, SLC35F3, DMTN, EPS8, MAPT, CC2D2B, OXCT1, RASSF8, TRIM44, SP110, STRA6, RACGAP1, SLX4IP, SLC39A12, CUBN, C7, ROBO2, PBX3, SIL1, OVOL1, EOGT, TXNDC8, AFF3, FHIP1A, VPS8, IL6R, GAD1, NRG1, PDE1C, ZMYND11, RBMS3, RTTN, CABLES2, RSF1, PPP1R13L, KRT75, URGCP, FAF2, ERC2, HOXA10, ATP4B, TMEM114, HSD17B2, KIAA1217, WSCD2, PPHLN1, GSAP, NCAM1, CCDC169, RARB, EXOSC9, BICD1, VARS2, SHCBP1L, MTO1, TXNRD2, FUT8, LMCD1, ADK, B4GALNT2, LAMB1, COL9A2, DPF3, DCSTAMP, COX7A1, IQGAP1, TRAK1, CDYL, TASOR2, PRPF18, FBXO32, ABTB3, LDLRAD3, ARHGAP10, PTPRB, ZNF74, WASF3, PPM1L, TEAD1, FBXL17, BCL2, BTBD10, PDS5A, SDK1, HNF4G, EML1, MRPS27, AIFM2, RAPGEF1, EVI5, PPP2CA, LRRK2, CLCA4, PKHD1L1, ADH1B, CDYL2, PADI4, UBE2V2, PPP1R12B, SLC25A21, DLC1, ADAMTS17, FAF1, CACNB4, CHN2, TMEM170A, FNDC3B, ATXN1, KSR1, BANP, EBLN1, SOX6, GPC6, NFASC, NELL2, KATNAL1, APOL6, CERS6, VRK2, TCERG1L, CSRP3, DLGAP1, SCIN, RSBN1, PHF2, DDX31, BANK1, XIRP2, ITGA8, GRID2, SH3GL3, RGS7, SAXO6, PDE4D, CFDP1, CXXC5, PRDM9, FRMD4A, MAGI1, UHRF1, SEC24B, ROS1, NEGR1, ARID1B, DNAH8, BTBD16, STAT4, LONRF2, NT5C3A, ITPR1, PTPRG, RIMS1, PACRG, PDE1A, NXN, TAFA1, PTPRN2, KIF13A, GSK3B, UBE2D1, RTRAF, KIF26B, FLT3, B3GALNT2, THBS2, CDIN1, DGCR2, ZFYVE28, ADAMTS6, FAM13A, EXOC2, CDK6, FZD3, TNFSF14, PINX1, PARP4, RBMXL2, ADAM33, HPCAL1, CLOCK, NEDD4, FBXO16, C7orf25, RBFOX2, NGLY1, C1orf105, CYP26B1, DDX10, THAP2, MTCL2, EBF1, OR4F15, HK1, SH3PXD2A, KRTAP2-1, MARCHF1, GREB1, PLCH2, RUNX2, SLIT3, TRANK1, TGFBR3, ABI3BP, MSS51, ADAP1, PRKAR1B, NETO2, ETNPPL, KCNIP4, COL24A1, DUS4L, KMT2E, TINAG, LRRC7, PRKCH, DEF8, KIF3C, NCK1, TMEM45B, KIF20B, ITPKB, AJAP1, EDRF1, KAZN, CLPTM1L, ATXN10, LTB4R, SKAP1, OCLN, KPNA4, CTNNA1, LIPM, PAPSS2, XXYLT1, NPTN, ZNF836, PPM1B, C14orf132, P2RX3, RAB40C, TRHDE, PRDM6, KALRN, KCNH5, AMBRA1, GSPT1, ZNF516, FRMD5, GFRA4, PDE4B, BASP1, ARMC9, EDIL3, SNX16, MT4, MICAL3, TSPAN5, CHAMP1, COBL, ZFYVE9, MGLL, MTF2, PACS2, UBE2E2, TGFA, BCL9, JAML, ITSN2, PIAS2, PRDM10, CTNNB1, PLD1, VIPR1, DCTN4, CTIF, ANKS1B, RERE, PKD1L1, PLEKHN1, ZNF337, ZNF490, DST, LSM6, DOCK7, ALPP, HLA-DRB1
Column: 10519_2022_10126_MOESM2_ESM.xlsx-Data_S2-gene
Caption: Supplementary file2 (XLSX 17770 kb)

Genes (774): PRKAR1B, HECW2, RERE, PLEKHH1, SBSPON, ZFYVE28, NELL2, NRG1, CLCA4, C1orf105, CA10, TNFSF14, NCDN, FAM20A, TPD52L2, RAB40C, ETV6, MSI2, TRIM44, TAS2R42, EDIL3, IL17RD, TMEM131L, EIF5A2, TSPAN5, DCSTAMP, PINX1, RBMXL2, TMEM170A, COBL, P2RX3, ARHGAP32, SH3PXD2A, FLT1, SYNGAP1, SEMA3A, MRPS27, RAPGEF1, PIWIL2, CAMKMT, GRK3, SAXO6, KCNH5, NIN, PTPRN2, GNB1, PACS2, ITPKB, RXFP1, CFTR, CUEDC1, SUSD1, NBAS, ZPBP, UBR5, PLCL2, CDH23, DCTN4, ITPR1, ANKRD28, REX1BD, RCVRN, PPM1B, FANCC, PHLDB1, SH3YL1, TAFA4, CXXC5, SVEP1, ROS1, ME3, SCIN, RHOH, ST8SIA4, GRM8, EML5, ADAM33, ABI2, TPD52, KCNT1, MYO1D, SWT1, SNX2, DPP4, COQ2, KIF13B, SPEF2, SMCHD1, KRT6A, TMCC2, GFRA4, KCNA2, XXYLT1, RNF38, ABCA8, ETNPPL, ZFYVE9, GNG7, LAMA3, PPP2R2A, AP2A2, NRXN1, FHIP1A, ESRRB, FGFR2, ARHGAP20, TNFSF10, RBFOX1, AMPD1, IFFO2, SLX4IP, DCBLD2, DNM2, OR5AS1, OXCT1, NLE1, SPECC1, XRCC5, BANP, CEP85L, LMX1A, CC2D2B, FHAD1, PRDM6, GAREM1, KIAA1217, FGGY, PDE1C, BCAR3, PAPSS2, UPP2, FNDC3A, SLC39A12, HSDL2, SIL1, TSBP1, SDK1, EXOSC9, IFT140, UHRF1, RPS6KC1, NEK10, TRIM41, ELAPOR2, NXN, NUB1, THAP2, SORBS2, TEAD1, COL9A2, VAV2, ITPK1, ACADSB, STMP1, PSMB2, FAF1, B3GLCT, ROBO1, PAX3, NFASC, PACSIN2, TCERG1L, TP53INP1, OVOL1, PLIN1, NRG3, NEDD4, MYOCD, RPRM, RTRAF, ADCY2, KMT2E, CNTFR, VEGFC, OR4F15, ADAM23, FAM13A, KIF2A, LTB4R, SCLT1, HTN3, BSN, HACD2, SNX4, SYBU, PLCH2, GPBP1, CREBL2, NEGR1, MTCL1, KBTBD3, DLG2, KLHL27, FAF2, SLC22A15, PIK3C2A, ENPP3, APOL6, BMP2K, PDE4D, NSD1, BTBD10, PLEKHS1, URGCP, SUSD2, DPF3, EDRF1, SPG7, PDE4B, ADARB2, GNA14, PDE1A, NCOA7, STAT4, KALRN, VARS2, SYNE1, MYH10, CERS6, ASB14, CNOT1, ELF2, RIMS1, EBLN1, SNTG1, GAD1, SSBP2, THSD4, IL6R, ZNF644, SOX5, KAT8, PTPN14, MICAL3, MARCO, UHMK1, PHF2, PKD1L1, BMP4, PRDM10, DUSP14, NRP2, PANK2, DTNA, OXGR1, ANO1, MANBA, BTBD16, SH2D4B, TCN2, JAZF1, DNAH14, GPC6, TMC1, MTO1, NPPB, RABGAP1L, PHLPP1, GPR157, RASSF8, MRPS10, PBX3, B3GALT5, CREB5, UBN1, SNX16, RBFOX2, LSM6, IGSF11, PRDM5, SLCO3A1, CDYL2, MARCHF1, ILRUN, SIK3, AIFM2, SCAPER, VPS8, DHX15, FOXO1, TRAK1, MYO5A, NCOR2, SUN1, SYT1, SF3B3, GREB1, MCM2, TXNRD2, SLC44A5, TBR1, CRAMP1, C5, MTCL2, TENM4, SDK2, RPH3AL, PPP2R5A, MED10, GRIN2A, HPCAL1, TPK1, COL11A2, AJAP1, RAB33B, TINAG, CDYL, NEURL1, RUBCN, TRHDE, ABCA1, DEF8, HS2ST1, THBS2, DOCK9, CYP26B1, EBF1, DLC1, LHX5, ABCA13, SRP68, CUBN, FOXN1, FNDC3B, GABBR2, FBXO32, AOPEP, TMEM218, GLS2, FZD3, RIMKLB, FRMD5, FOCAD, ARHGEF12, XIRP2, DDX46, B3GALNT2, FOXP1, RSF1, GEM, EVI5, HDAC5, GIT2, PLXNB2, ATP8A2, COX17, ADH1B, TASOR2, KCNN3, MRC2, LRPPRC, MLIP, PCDH7, PDS5A, HIVEP2, RCAN1, BCL2L14, TMEM232, GSPT1, HLA-DRB1, TCF7L2, GSAP, DZIP1L, TAFA2, MSS51, HSPH1, PGPEP1, ERC2, JAML, EEF1AKMT2, ABCA5, LATS1, EML4, PPP2CA, VRK2, ESF1, SLC25A32, ATP4B, CLOCK, BICD1, UBE2E2, PARP4, ZDHHC13, USP43, EOGT, KIF26B, DOCK7, FBXO15, ZNF564, SMAD4, FUT8, FRMD4A, OR4D1, RUNX2, MYOM2, BBX, KIF3C, HNF4G, KSR1, CLPB, LONRF2, ZMYND11, LVRN, RSBN1, HSD17B2, RACGAP1, BCL2, RYR3, DMTF1, PKHD1L1, LAMB1, EFCC1, ENO1, MAGI2, NCAM1, TAFA1, CSRP3, ABI3BP, SLC35F3, ARL15, DAB1, ANK3, KAZN, NGLY1, ITIH5, DHX35, PRKCA, PLEC, API5, EXOC6B, OR10H4, RGS7, VIPR1, MS4A3, ADGRA3, CTNNB1, ITSN2, OSBP2, ANKRD55, AHCYL2, PLD1, MUC19, PRPF18, ZNF516, SNX10, LMCD1, DDX31, RPS6KA2, DDX10, CGAS, C3orf52, TRIO, GALC, E2F3, NDUFAF1, CUX1, CDK6, SOX6, NPTN, BCAS3, TXNDC8, PCCA, MATR3, MAGI1, MAJIN, B4GALNT2, KIF20B, NETO1, RAB31, LARP4B, GNAL, FBXL17, TMEM123, PEG3, IQGAP1, EPYC, LIPM, TRIM26, DNAH8, MUC17, LAMA4, WDR27, CHRM5, DGCR2, DDR2, AFF3, PRDM9, PANK4, TTLL4, TRANK1, CBFA2T3, RANBP17, ZNF74, COL28A1, BASP1, LAMTOR5, C1orf54, STK32C, CMSS1, BANK1, EPC1, UPF3A, UGT2A2, N4BP2L1, TENT5A, LDLRAD3, SAV1, PCBD2, EXOC2, AGAP1, WASF3, FBXO11, COL24A1, FAM107B, SLC25A21, RAB28, CD28, ANKS1B, CAPN2, PACRG, CFAP251, LINGO2, PLA2G6, FHOD3, TNRC18, EFCAB12, MGLL, WWOX, TES, ZRANB1, FOXK1, AQP7, ADK, KATNAL1, KCNIP4, NCEH1, ARHGAP26, CYLD, MIB1, CCDC39, ARID1B, ROBO2, HAGH, CTBP1, MFSD2B, PRDM16, NRCAM, ACYP2, STEAP1B, YWHAQ, GART, CST7, CRIM1, COX7A1, OCLN, JADE1, MKKS, CALD1, C7, ABCC5, LPCAT3, EPS8, ZNF112, CARF, PROM1, NCK1, CR1L, CNST, AMBRA1, UBE2D1, GLIS1, RAB27A, NECTIN3, SLC4A7, STRA6, SORCS1, PEPD, BOLL, ANP32B, PLCXD3, RBP7, BRCA2, RARB, CHAMP1, GRID2, RANBP9, C7orf25, ENTREP1, ARHGAP21, RTTN, CDH10, ATXN7, NT5C3A, KLHL35, GLIPR2, NPFFR1, POU6F1, DUS4L, KRT23, DNAJC13, ATXN7L1, CAP2, NFIB, OTOL1, CLPTM1L, ABTB3, SKAP1, DUSP16, SP110, MYO5C, CLVS2, SSU72, ADAMTS6, IL15RA, EPS15, OR2AG1, CTNNA1, GNAI1, PPP1R13L, GSK3B, BCL9, PPHLN1, KERA, MME, ARMC9, CABLES2, ERBB4, ZNF608, RNF170, CDIN1, MBOAT7, ZC3H12D, RAPGEF5, SYTL3, ZNF778, DROSHA, TTC21B, EMP1, CFDP1, PTPRB, DLGAP5, CCDC70, FARS2, INO80C, UNC5CL, HEATR1, C14orf132, ADAMTS17, DST, KRT75, BTBD9, HK1, SHANK2, KCNMA1, IRF2BPL, LPP, PTPN4, CYP4Z1, USP3, TELO2, FAAH, TMEM45B, MTF2, PRKAG2, RBMS3, NETO2, PDZRN3, KIF13A, UBE2V2, INPP4B, SPATA13, COL23A1, ZNF385D, MEOX2, GRB10, CCDC169, ACTN1, DCLK1, OLR1, FRA10AC1, ART3, PALLD, ALPP, MT4, CHN2, ZNF337, IFRD1, PTPRG, RAC1, BCL11A, KPNA4, PIAS2, LRRC7, PRXL2A, WSCD2, PRKCH, SEC24B, FLRT2, GRIP2, GRID1, SKAP2, ARHGAP10, PPM1L, MPP7, CACNB4, SPMIP9, B4GALT5, MYH15, LRRK2, CTIF, SHPRH, LTBP4, TLK1, OPCML, CFAP96, FLT3, TGFA, PAX5, HAS1, FHIT, DMTN, R3HDM2, SLC7A5, ITGA8, PPIAL4A, VWA8, NTN1, TMEM114, ATXN1, PDPN, ADAMTS16, TMEM61, HIPK2, ADAP1, DLGAP1, MAPT, ITGB1, AKAP12, ARHGAP15, ZNF836, GOLGA4, KRTAP2-1, TNNI2, SYT17, RBPJ, IL4R, ZNF567, POLR2D, SLIT3, SYNE2, MYO1B, SH3GL3, ATXN10, EML1, FBXO16, HOXA10, ST18, SLC22A23, PANX2, STK33, TEC, MCF2L2, FAM184A, DRC9, ZNF490, PPP1R12B, PADI4, TNS3, STAU2, SHCBP1L, PLEKHN1, SLC4A3, TGFBR3, GGT1
Column: 10519_2022_10126_MOESM2_ESM.xlsx-Data_S4-gene
Caption: Supplementary file2 (XLSX 17770 kb)

Genes (772): PACRG, COX7A1, ARMC9, PIAS2, C1orf105, UBN1, ADAP1, ZNF644, RPS6KA2, IL15RA, GRB10, EBLN1, DTNA, HIVEP2, TMEM61, ZNF564, GRIN2A, IQGAP1, LONRF2, EIF5A2, TNRC18, FAM107B, SLC25A32, GNA14, NIN, FOXP1, MAGI2, DCSTAMP, RCAN1, SWT1, LATS1, PAX5, BBX, HNF4G, BCL11A, SH3GL3, COQ2, MYOM2, PEPD, DDX10, GRID1, RERE, FAF1, COX17, RPA3, DGCR2, FAM20A, ADK, CSRP3, BANK1, OTOL1, BTBD16, GRID2, MCF2L2, SPEF2, ABCA1, DDX31, MUC19, CFTR, SF3B3, FHIP1A, STAT4, AP2A2, RASSF8, PCBD2, KCNIP4, NPFFR1, DROSHA, RACGAP1, CACNB4, FOXO1, GNG7, TCERG1L, CENPN, DPP4, TRHDE, IFFO2, GLIPR2, MICAL3, KAT8, LPCAT3, DLC1, HSDL2, MTCL2, CYP26B1, INO80C, COL11A2, SHCBP1L, PDE1A, KRT23, RBPJ, NTN1, CFDP1, SLC22A23, ZRANB1, PEG3, TXNRD2, CUEDC1, DNAJC13, NFASC, SCLT1, COL23A1, TMEM131L, ACTN1, ADH1B, FRMD5, EMP1, SLCO3A1, NCAM1, NEDD4, OVOL1, OPCML, NEGR1, FAM184A, BCL2, EPC1, UNC5CL, ITIH5, PRKCA, PIK3C2A, SNTG1, SEC24B, OR5AS1, OR10H4, ADAMTS17, OXGR1, CLPB, ENO1, MYO1D, ZC3H12D, MANBA, PTPRG, GREB1, RAPGEF5, UHMK1, TNS3, ZDHHC13, STK33, CBFA2T3, ITGA8, C14orf132, PANX2, XIRP2, BASP1, GNAI1, CLCA4, KCNMA1, CAMKMT, GRK3, PPM1L, ABTB3, FGGY, RUNX2, OCLN, ARID1B, ATP4B, ARHGAP20, GNB1, CDH10, RBMXL2, NPTN, CDK6, DRC9, ABCA13, ANKRD55, DPF3, BICD1, KIF20B, FLRT2, CR1L, MATR3, NELL2, ST8SIA4, SLX4IP, IL6R, KRTAP2-1, PCDH7, EEF1AKMT2, KCNA2, ABCA5, SLC35F3, PADI4, CRAMP1, IRF2BPL, FAM13A, MFSD2B, NRG1, RIMKLB, PCCA, PLEC, PPP2R2A, CXXC5, PALLD, ZNF516, DDR2, CDYL2, ELAPOR2, THBS2, RABGAP1L, PLEKHS1, C7orf25, CCDC169, SLC4A7, ENPP3, MRPS10, PLCH2, RAB31, RYR3, ZNF836, AIFM2, CUX1, TCN2, DEF8, ZNF490, LAMA4, NCDN, IFRD1, MIB1, PINX1, OLR1, RAB40C, SLC44A5, ENTREP1, CHAMP1, ADCY2, PLA2G6, FNDC3A, COL24A1, TMEM45B, SYTL3, EDRF1, ABCA8, MARCO, PSMB2, B3GLCT, RXFP1, TRIO, RAB28, PRDM16, R3HDM2, KLHL27, ALPP, FGFR2, ZNF112, CUBN, RAB33B, SSU72, MYH15, LVRN, FOXN1, DHX15, KRT75, NFIB, STRA6, TNFSF10, MYO5C, PHLDB1, SKAP1, ABI2, EVI5, SAV1, TNFSF14, RSBN1, DDX46, MTO1, SSBP2, KCNN3, ARL15, CDYL, KMT2E, ZNF337, AHCYL2, VRK2, PANK2, FBXO15, RNF38, NEURL1, STMP1, SRP68, HLA-DRB1, MPP7, ZNF778, VEGFC, NCOA7, CTNNA1, AOPEP, MUC17, JAZF1, ZNF385D, COL9A2, LRPPRC, ESRRB, ADAMTS6, MSI2, H4C1, RCVRN, SNX4, SUSD2, ANKS1B, ABI3BP, MYO5A, DLGAP1, EDIL3, MYO1B, TAFA2, CD28, NPPB, EML1, CA10, WDR27, ARHGAP32, NCEH1, AJAP1, RGS7, TPD52, ROBO2, SIL1, SPMIP9, EPS8, RANBP9, HEATR1, OSBP2, TEAD1, TAS2R42, VARS2, FARS2, CDH23, ARHGAP21, FLT3, PRDM5, DMTF1, TLK1, NRP2, NRG3, EXOC6B, GART, FBXL17, HK1, CCDC70, ITGB1, TELO2, SOX6, SYT1, ADAM23, PLEKHN1, PLCXD3, LRRK2, FOCAD, GSPT1, RAC1, SYBU, TSBP1, AGAP1, LTBP4, MAGI1, SMAD4, FHOD3, TENM4, COBL, JADE1, B3GALNT2, GOLGA4, PDZRN3, WSCD2, BSN, PAPSS2, XXYLT1, GGT1, HSD17B2, SDK1, CAP2, TRIM26, PTPN4, PRKAR1B, NEK10, GFRA4, AFF3, TMEM232, MS4A3, TINAG, SH3YL1, FBXO11, KIF26B, WASF3, RPRM, HAS1, BCAR3, LDLRAD3, ZFYVE9, EPS15, SNX10, API5, GRIP2, RHOH, ETV6, IFT140, ARHGAP15, C7, FRMD4A, TRIM41, DLG2, PRDM9, ZFYVE28, PRPF18, MTF2, ATXN1, RBFOX2, ERBB4, NETO2, EFCC1, PRKCH, NUB1, BTBD9, ADAMTS16, BCAS3, COL28A1, SLC39A12, CELF2, PPP2R5A, HIPK2, ART3, KBTBD3, BANP, NETO1, CST7, ROS1, LMX1A, NT5C3A, CDIN1, BOLL, TASOR2, KIF13A, MLIP, VAV2, CREB5, KIF2A, TSPAN5, GPBP1, E2F3, PANK4, ITPK1, MT4, PPIAL4A, PARP4, MME, ANO1, NXN, AMPD1, CYP4Z1, POU6F1, UBE2E2, PRXL2A, TBR1, ATXN7L1, BCL9, SLIT3, GAREM1, LINGO2, GEM, RAPGEF1, DHX35, CTNNB1, RUBCN, FBXO16, PHF2, ITPKB, RPS6KC1, PKHD1L1, SYNGAP1, DLGAP5, ZPBP, ARHGEF12, ACYP2, KATNAL1, CALD1, TGFA, USP43, LARP4B, LPP, SAXO6, PPM1B, NCK1, ATXN10, PTPN14, SVEP1, LMCD1, HDAC5, FBXO32, STK32C, MED10, SPG7, GNAL, CLOCK, DUSP16, ST18, C5, UPP2, TES, GSAP, OXCT1, LAMB1, PROM1, UGT2A2, SUSD1, CRIM1, MBOAT7, GPR157, AKAP12, KPNA4, STEAP1B, LIPM, SP110, DCTN4, EFCAB12, DUS4L, RIMS1, LTB4R, RTTN, DNAH14, EOGT, EXOSC9, HPCAL1, ZNF74, TRANK1, CFAP251, RAB27A, SLC4A3, GPC6, UBR5, PTPRN2, ARHGAP10, SH2D4B, LRRC7, BTBD10, FANCC, XRCC5, THSD4, KIAA1217, GAD1, SCIN, OR2AG1, RARB, RANBP17, SCAPER, C1orf54, OR4D1, PLXNB2, MGLL, CHRM5, CGAS, SUN1, SMCHD1, B4GALT5, DCBLD2, UPF3A, SHANK2, PDE4B, CTIF, DNAH8, HACD2, PRKAG2, GLS2, ZNF608, AMBRA1, SPECC1, SPATA13, CFAP96, SYT17, TRIM44, GLIS1, CTBP1, TTC21B, SYNE2, DUSP14, TTLL4, CABLES2, SLC25A21, PPP1R13L, CEP85L, TMEM123, SIK3, PLEKHH1, HOXA10, RBMS3, ABCC5, NDUFAF1, MSS51, PLD1, TRAK1, TMEM218, ILRUN, CLVS2, POLR2D, PLCL2, TMC1, NRXN1, SORBS2, DCLK1, RPH3AL, NBAS, DMTN, ATP8A2, ZNF567, PLIN1, SLC7A5, CNST, FAAH, MAJIN, TAFA1, IL4R, CLPTM1L, KAZN, SBSPON, CYLD, RBP7, ELF2, SYNE1, NCOR2, EML5, CHN2, FRA10AC1, MCM2, TEC, RTRAF, PPHLN1, APOL6, IL17RD, SKAP2, VWA8, ANP32B, KERA, KSR1, HSPH1, DOCK9, KIF3C, SDK2, ZMYND11, VIPR1, NLE1, SOX5, PDPN, NGLY1, PACSIN2, CCDC39, PBX3, PPP2CA, NRCAM, UHRF1, ACADSB, MYOCD, REX1BD, JAML, TPK1, CERS6, EXOC2, TP53INP1, SEMA3A, GSK3B, DNM2, TMCC2, THAP2, CNTFR, PDE1C, UBE2V2, MYH10, GRM8, CNOT1, AQP7, MRPS27, P2RX3, NSD1, MEOX2, ARHGAP26, USP3, INPP4B, NECTIN3, TPD52L2, ANKRD28, ADGRA3, UBE2D1, FUT8, MARCHF1, YWHAQ, SHPRH, TXNDC8, TENT5A, CREBL2, FAF2, CAPN2, HTN3, PTPRB, FOXK1, FLT1, TMEM170A, HAGH, PDS5A, MKKS, CARF, SNX16, FHAD1, TGFBR3, FZD3, GIT2, ITSN2, TNNI2, SH3PXD2A, IGSF11, PGPEP1, ATXN7, RBFOX1, GALC, DZIP1L, RNF170, EML4, DST, FHIT, TMEM114, DOCK7, ANK3, B4GALNT2, ERC2, ESF1, SLC22A15, PPP1R12B, PDE4D, EPYC, ITPR1, BMP4, STAU2, PACS2, ADAM33, PRDM6, EBF1, KCNH5, ROBO1, MTCL1, PIWIL2, B3GALT5, KRT6A, PHLPP1, OR4F15, KCNT1, BRCA2, ME3, VPS8, RSF1, TAFA4, HS2ST1, GABBR2, LAMTOR5, PRDM10, SORCS1, ETNPPL, CC2D2B, LSM6, KLHL35, WWOX, LAMA3, FNDC3B, KIF13B, BCL2L14, KALRN, N4BP2L1, PKD1L1, SNX2, ADARB2, TCF7L2, MRC2, URGCP, HECW2, LHX5, BMP2K
Column: 10519_2022_10126_MOESM2_ESM.xlsx-Data_S7-gene
Caption: Supplementary file2 (XLSX 17770 kb)

Genes (324): MORN5, PLPPR5, ENO1, TMEM82, FYN, TRIM40, TBX3, CEP112, MAJIN, KRABD3, ZMAT5, MT4, LIPM, MTHFD1L, RBP2, CA1, NAV1, PTPN14, TRIO, GALNT13, CNTLN, OPTN, DIP2B, JMJD1C, HECW2, TPPP, CDHR2, ANKRD28, MAP3K7CL, IL1RN, ZNF112, ITSN2, LIMS1, FAP, ITGA1, PKP3, VCL, SLC44A5, LMNTD1, TOP1MT, UBR5, TNFAIP8, MKKS, PCDHB8, MAST4, NCEH1, SLC3A2, DCSTAMP, TOM1L2, CRMP1, LAMP1, AHRR, DSE, TMEM232, IGF1R, TMEM132D, PARP4, MUC4, SYN3, KLHL35, ARFIP1, XPR1, LEPR, DST, ALG14, JAZF1, TMEM131, PPP1R12B, TMEM45B, CTNND2, AIG1, NUDT5, KDM1A, ADARB2, PLA2G6, VPS13D, PRR23B, MYOM2, FOXN1, RNF212, KIAA1217, PARL, PACRG, MIS18BP1, TNRC18, WDR7, KIZ, WDR90, PDE11A, SEC24B, DLC1, EDIL3, CSTPP1, PRKAR1B, ARID4B, PRKAG2, TAF3, ANK3, FBN1, PRKCE, KAT6A, PPP3CA, AKAP13, PGGHG, CDKN1C, PRKN, OPN5, SND1, SLC35F3, SP6, AMPD1, NKAPL, NIBAN1, BZW2, LDLRAP1, PIP4K2A, FFAR2, MANBA, CAMTA1, CSMD1, JAML, PTGER4, CRIM1, HBS1L, AFF3, CPLANE1, MYH15, SCG5, RAI1, ARID1B, MRPS27, FOXK2, CDH20, VARS2, PRDM10, SNX24, CD28, CST7, KCNAB3, NPAS3, FGFR2, HTR7, MYOF, PDZRN3, RGS14, RIGI, TOX2, NFIB, SIK3, PIWIL2, CASR, ZPBP2, RBM46, AQP7, CGAS, SORBS2, TTC17, PTK2, NRP2, LMO1, LHCGR, KRCC1, PADI4, HLX, GRIN2A, PLCL2, CAMK1D, GPM6A, PRSS21, TPD52L1, HSD17B2, GPR157, MTLN, FGF1, TMC2, FBXO47, CAPN13, ARHGAP42, ZSCAN1, TLX1, SHCBP1L, MED27, ALKBH1, SVEP1, SH3PXD2A, KCNQ5, NEURL1, TCERG1L, FHAD1, GAB2, APOL6, TMEM114, ATF6, FNDC3A, PXDNL, PPP1R21, PLEC, XXYLT1, KSR1, NEDD4L, PKDREJ, ZNF644, DNM3, LRRC7, STIM1, ZNF836, GRID1, FAM20A, RPS6KC1, KANSL3, LIN7B, CTIF, CACNB4, SLC22A23, ART3, CEP83, USP36, MAGI1, ALPP, FLT3, TAS2R42, NUB1, SYNE1, MAPK8IP3, TERF1, GREB1, TAFA4, ESRRG, TTYH1, IFITM10, REV3L, PDIA5, MEI1, MATN4, GLT1D1, NUP214, INPP5F, C13orf42, LMTK2, SCEL, EVPL, EHD4, ST18, TFEB, CNTN6, PRKCB, MPHOSPH9, ACYP2, CACNA1C, GAD1, MAPK15, CUEDC1, VAV2, KCNE1, CRY1, SAMD12, ABCA13, PTPRG, MORN1, TTLL11, DEF8, PTPRN2, KIF13B, HDAC5, SHLD1, RPH3AL, PIP5K1B, CDH3, EXT1, SLC1A2, NR2F2, PLCB1, PLXNA2, ZAP70, PLXDC1, RBFOX2, SNCA, DTNBP1, MEOX1, INO80C, NEK10, FILIP1, DDB2, RXFP3, PRDM9, MTCL3, ODAD2, ZNF385B, ZDHHC13, ZNF135, BTBD10, DPPA5, LHFPL2, UST, FZD3, CLCA4, SPMAP1, DDX43, CDKAL1, ROBO2, KTN1, HLA-DRB1, ERGIC1, AOPEP, LCK, ACTC1, SUSD2, SACK1C, GRK4, USP10, CTBP1, GLB1L, LNX1, CALN1, SPRED2, ETS1, CDC5L, ADAMTS16, RPLP1, KRTAP13-4, CLSTN3, EXOSC9, NLRP12, CCNJL
Column: 10519_2022_10126_MOESM2_ESM.xlsx-Data_S9-gene
Caption: Supplementary file2 (XLSX 17770 kb)

Genes (827): TAFA5, HNF1A, PIWIL2, KIF21B, ADAMTS9, BFSP2, SLC6A17, EPHB1, SCRG1, MLYCD, SLC22A23, PIWIL3, COL27A1, BAK1, MED8, PTPRG, TEKT4, HLA-DQB1, MIB1, GOT1, EEF2K, RPS6KC1, DNAH6, COL9A3, IFT43, MATN4, CDPF1, KIT, DCSTAMP, HOXD10, TNRC18, FLT3, C12orf56, STK32C, CEBPD, SLC38A10, CNTFR, AGAP3, PTPRE, TMEM232, EDEM1, USP29, INPP4B, GIPC3, HSPA1L, KLF13, FARP2, RBM47, ALKBH1, PLEKHG7, ITPKB, UHMK1, AIMP1, GRIK4, TMTC2, RNF212, STX12, EMC4, PSMB2, CAPN2, SIM2, ERBB4, EPB41L3, F2R, BNIP2, TTC22, COL23A1, IL1R1, DDAH2, NEURL1, ZFP37, HDAC4, RBMS3, VAV2, PIP5K1B, NPFFR2, KSR1, NAF1, CHN2, FKBP9, CLSTN3, BRD1, LATS1, UBE4A, CCZ1B, RPRM, UHRF1, NUBPL, CLEC17A, TCOF1, CADPS, DDB2, LCLAT1, RAP1GAP, ARHGAP20, SLC4A5, DMRT2, RPL27A, DENND1A, GRID1, ZNF573, MAB21L1, NLRP11, SMURF1, ZCCHC14, LIPM, GYG1, TMEM132D, ATG4C, LIAS, RDH11, DUSP4, RASA3, MIA2, RINT1, DDX39A, MRPS10, GNAT1, NKAPL, FIGNL1, ANKRD28, FRMD4B, SPDYC, CACNG2, LONP2, SPG7, PTPN14, UNK, KLHL29, PTPN21, PKN2, PYROXD2, SMAD6, ADAMTSL1, HECW2, ITCH, SLC15A1, FILIP1, EMC9, SLC16A12, EEIG1, GASK1A, ATXN7L1, ACTN1, CRK, HDLBP, HTR2A, SLC24A3, ABCA13, LAIR2, GMDS, HPN, PABPC1L, RALGAPA2, TRIP10, CCDC6, MGAT4A, ATP5MC2, SYT2, GLYR1, GRK4, SGPP2, RPRD2, XXYLT1, SPATS2L, GTPBP8, APBA1, UAP1, NOBOX, HS3ST1, KLHL35, SERPINB7, RER1, HHEX, CDH17, KALRN, NPAS3, PTK2, PLXNA2, CSRP3, PXDN, CAMSAP1, PLCL2, ZNF667, CD8A, CTNNB1, CYP4Z1, NDN, EXOSC9, MKKS, MUC22, STK24, DEF8, MTRF1, TMPRSS4, USP49, NPFFR1, PIGW, APC2, LHFPL2, BICD1, DTHD1, SERPINB8, STX11, GBE1, DDX31, SLC1A3, KDM1A, EDIL3, PRTG, TMEM82, HLA-C, TDRD5, RTEL1, TBCD, TRIM26, NAV1, PSMA8, ZNF696, NCALD, MYOM2, RUSF1, NCOA7, CLDN1, RARB, FYN, FLNB, RNF20, CD247, CLEC1A, SMARCAD1, TLL2, WDR33, PLA2G6, MAD1L1, PLIN1, FAM228B, EXOC3, CLEC11A, SYCP2L, MED27, RAB12, SLC60A1, HLA-DQB2, CDH3, ATP6V1C1, TELO2, GDF6, GPR4, CRISP2, KIF26A, CDH23, FUT6, PCNX1, RAB40C, CDH20, OSBPL1A, TRIO, CA6, BRCA1, TRABD2B, ACTL6B, FGFR2, MORN5, FAM221A, CHRND, GOLGA7, RAB3C, CFHR5, ZNF488, CA13, SMARCA2, RPS6KA5, KRT72, GLI2, KANSL3, PDE6G, BRF1, FCHSD2, RUNX1, PRKAG2, TPD52L1, ADH1B, CD36, HERC3, GTPBP3, PCDHB8, CUBN, VANGL1, APOL4, FHAD1, SRGAP1, RABGAP1L, SLC44A4, ZG16B, WDR90, RBFOX3, LDHAL6A, ITIH5, COASY, KLHL40, NFATC2, KIRREL2, ZNF589, TBC1D24, MTLN, C2orf81, HYDIN, HERC1, GMPPA, ARAP1, EXOC4, GALNT7, B3GALT5, GAD1, KDM2B, SNTG2, RPH3AL, LMTK3, PTPRR, ABR, AGAP1, TTBK1, CCNA1, OTOP3, EHF, TMED1, ADGRA1, DDX43, SLC35D2, CRMP1, STPG1, LRP5, GRINA, GRK3, TRIM62, STRA6, CLCN7, ATF1, EGFLAM, MAST2, RHOU, SH2D4B, TFEB, COX16, TM4SF1, SLC27A3, ABHD12, AURKB, SNX24, DNAH17, UNC45A, APH1B, OPCML, MEI1, ZNF837, DNAAF10, CHL1, RBFOX1, KIF6, POU6F1, ROPN1L, MAPK4, WBP1L, PDE11A, NEU1, CST7, DLC1, SLC9B1, TDRKH, PLXDC1, PLOD2, ID3, CNTLN, LTBP4, PEMT, SLC13A3, TBXAS1, CYP1A1, ECRG4, ARNT2, PSMA6, GREB1, IQGAP3, ABI2, KEL, ZSWIM9, NLRP12, MUC17, MIS18BP1, KCNAB1, TRIM41, RACGAP1, NFKBID, CD19, HID1, RNF220, ENO1, CLEC3B, NCK2, MAST4, ETNPPL, DNTTIP2, THADA, USP36, DEAF1, MTCL3, IFITM10, CALD1, RIPPLY3, BANP, GDF2, BDKRB2, LMNB2, SNX30, SMU1, MYADML2, TOM1L2, SSU72, EEFSEC, RBM46, ARID1B, RSU1, SHCBP1L, FOXA3, TM6SF2, FHOD3, ADAM33, PXDNL, CYP2S1, PPP1R3B, SLC25A21, ATG13, BTLA, ZNF112, CUEDC1, RASSF5, CD28, FBXL7, TMC5, PRKN, ATAD3B, ZPBP2, TRAPPC9, MKRN2, NR5A2, CHAF1B, SLC38A9, PRSS21, SMC5, PARD3, WDR45B, CALCB, CCDC34, TMEM278, WDR86, CGAS, ALDH3A1, KRT13, NCOR2, TGFB1, NEO1, PRDM9, SH3GLB1, CAPZB, AFF3, PGGHG, BACH2, WHAMM, CTBP2, RPS16, PAX5, MPRIP, GNB1, NAT16, PROCR, PPIAL4A, SPEF2, WARS1, LHX8, LRRN2, PRDM10, GRIN3B, CAMKK2, GFRA2, NDUFAF1, RNF213, DAPK2, WDR27, ANO3, LATS2, TNFRSF19, MYO15A, TSHZ2, MEGF11, TSNARE1, THRB, ZNF583, MOCOS, TACC1, CP, MAP3K7, SRP68, RXRA, MICA, TMCC1, GRK5, METTL22, COX6A2, PIEZO1, TOX2, NAXD, ZWILCH, KPNA4, GPC5, ROBO2, EPN3, OPTN, FGGY, NGEF, MANBA, POU2AF2, WNT3, ULK4, KIAA1217, CARF, LDLRAP1, WNT5A, ABCA4, IGF1R, FBRSL1, JAML, C1orf198, PENK, ZC3H11A, XRN1, ZNF716, ART3, HS3ST3A1, TEX14, PRRC2A, RXFP3, UPF2, NSMCE2, PIAS2, TES, SLC7A1, LIN7B, RAB1B, AUTS2, NSL1, DDR1, ANKRD26, GRIP2, POU5F1, TMC1, SHLD1, CRISPLD2, VWA7, BCAS3, MOV10L1, KBTBD7, FBXO47, TTC7B, ABLIM2, MTMR9, LNX1, DGKQ, HLA-DRB1, PRR16, ADCY6, PIK3C2B, MAP3K13, PTMS, PARVB, FGFR1, CHLSN, CLCA4, SOWAHA, SYNPO, MASP1, LRP8, MPPED1, SLC12A3, FBXL17, ITPRIP, GLIS1, RNF19A, CTC1, TPO, GRAMD2B, EIF3L, MTMR6, POLDIP2, TSBP1, CTNND2, IL17RD, KIF9, HMGN1, CREBL2, RUNX2, ACAP2, PTX4, LTN1, PRKCZ, MYOF, COPS3, FNDC1, HIP1, ZMAT5, SLIT2, MTCL1, VARS2, CFAP251, LPAR3, SORBS2, HTR3D, SLC23A2, TPST1, DIP2C, PIK3AP1, TNFSF13B, INPP5A, TNK1, MAP1LC3C, PKN3, HMOX2, MXD1, FBXL16, HSP90AA1, SLC16A5, SMAD9, ANKRD22, ATP2B2, GLTPD2, DNAJB13, SZT2, PLCG2, SPICE1, FAM107B, IL34, NKAIN4, UMODL1, GRIN2A, PPARGC1B, TAFA4, PTGDR2, MCC, NEK9, SLC41A3, KTN1, DOCK4, LARP4B, PLEC, CDH2, SYCE1, RPTOR, NTM, SYNGAP1, UPF3A, MTHFD1L, ADARB2, TRPM2, ZDHHC13, CCDC60, THOC5, CPE, DTNBP1, SPMIP2, NINJ2, MED12L, RPLP1, TRIM22, TM9SF4, TVP23A, RNASEL, PNOC, SHTN1, TBC1D15, PBRM1, ZSWIM4, CAMKMT, CEACAM21, MIER2, SULT4A1, LHFPL3, ATOH8, LHX5, NUDT19, RFTN1, ZNF214, RBPJL, DAAM1, TMEM108, BCR, ISYNA1, PDE7A, EIF4E3, DPPA3, BCAR3, BPIFA2, GUF1, ODAD2, SCG5, PTN, ARHGAP42, PDGFRL, PXK, KCNK12, NHEJ1, SMAD3, RNF223, TANC2, ZNF44, QTMAN, CRH, AJAP1, FSIP1, SLC7A6OS, LDLRAD3, MTA1, SASH1, TENM4, STK3, SMIM14, HLA-A, USP16, KLHDC2, TBX3, CHST11, SLC35A1, SDC2, COIL, SCGB1D4, MYL12A, FAM131B, MICAL2, ASXL3, ZHX2, COL4A2, ECH1, NFE2, JAKMIP3, TP53INP1, PTPRN2, IL33, ZFYVE28, KCNJ15, PDIA5, AKR1B15, ASTN2, ETV6, CABLES2, ADGRB3, CUX2, FAM20A, UBAP2, COQ3, FLT1, ZNF333, IPCEF1, OAS2, PDE7B, EPHB3, DACH1, SHANK2, GALNT13, ELOVL6, PHF24, DST, LRCH1, RPA3, ESYT3, VPS8, SMOC2, GPT2, SACS, C13orf42, SPTBN4, ABCG2, CCNL1, VIPR1, RCBTB1, MAPK8IP3, CORO7, AKAP13, ZNF836, TCERG1L, CENPM, PDLIM1, SH3RF1, FAM168A, DMTF1, PTH2R, CD63, KCNMA1, CFAP69, METTL16, EIF3G, PPP1R10, ATF6, ZC3H3, ZNF497, OLR1, CLSTN2, TNIP3, DPPA5, GPR157, TMCO1, SLC11A1, RALGPS1, DBX2, TCF7, PET117, PPP4R1, MGAT5, SLC4A3, TTLL11, HSPG2, VPS26B, SLIT3, IL1RN, GAB4, KRT27, RIGI, MUC4, ZNF266
Column: 10519_2022_10126_MOESM2_ESM.xlsx-Data_S11-gene
Caption: Supplementary file2 (XLSX 17770 kb)

Genes (205): VPS8, LAIR2, FOXA3, ARHGAP20, SYNPO, MAP3K7, PRKAG2, MED8, SNTG2, TNFRSF19, TLL2, MRPS10, KRT27, PTMS, ATG13, CAMSAP1, ZNF573, LRP5, CD247, RAB3C, LMTK3, STK32C, QTMAN, MEGF11, CP, MED12L, TRAPPC9, TTC7B, PLIN1, RPTOR, LHFPL2, CYP2S1, EIF3G, ALDH3A1, HERC1, CAPN2, SERPINB8, KSR1, RSU1, GBE1, SLIT2, GLYR1, GMPPA, SLC12A3, MICA, NINJ2, MAST2, NAXD, FBRSL1, RXRA, NCK2, NUDT19, WBP1L, CA6, EPN3, ETV6, CDH2, CAMKMT, KALRN, STX12, PTH2R, ATXN7L1, SLC4A3, SLC27A3, HNF1A, MAD1L1, TM6SF2, NTM, WNT5A, PTPRG, RNF220, COASY, TVP23A, ZC3H3, ITIH5, DDR1, ATF1, TELO2, ZNF716, MYO15A, TMCC1, PIWIL3, CTC1, SLC6A17, FGFR1, NKAIN4, ZHX2, TDRKH, AJAP1, ADARB2, KLHL29, LPAR3, PLEKHG7, SLC4A5, SULT4A1, PDE7B, SSU72, ITPRIP, MLYCD, RUSF1, BAK1, OLR1, PDIA5, EHF, PROCR, RBM47, CD8A, DUSP4, HDAC4, EPHB1, TRIM22, SLC7A1, ABI2, CABLES2, FARP2, PABPC1L, RCBTB1, KIF26A, DIP2C, GTPBP8, ZSWIM9, SLC7A6OS, NEO1, RASA3, PRKCZ, HTR2A, USP36, SPMIP2, METTL22, GRIK4, CD28, KRT72, CAPZB, DEAF1, DDX39A, RAB40C, CDH23, PTK2, OPCML, JAKMIP3, LMNB2, EEFSEC, HS3ST3A1, GYG1, PKN3, BDKRB2, SCGB1D4, PTPRN2, SNX30, RBFOX1, SMAD9, CCDC60, TOM1L2, GRID1, INPP5A, RFTN1, VPS26B, RPS6KA5, MTMR6, SMURF1, AGAP3, TBCD, MASP1, UMODL1, GALNT7, CUX2, CADPS, SHANK2, DNAAF10, SMOC2, SMC5, HYDIN, TRABD2B, COQ3, ARAP1, AKAP13, SPTBN4, IL34, EPB41L3, F2R, ATOH8, TNIP3, ARID1B, ASXL3, AURKB, KIF6, KIF9, FGGY, HPN, ABR, PIEZO1, PTGDR2, EEIG1, SMU1, RHOU, PSMA6, IFT43, EMC9, BTLA, ATAD3B, NSL1, COL4A2, SLC23A2, NFE2, ZWILCH
Column: 10519_2022_10126_MOESM2_ESM.xlsx-Data_S13-gene
Caption: Supplementary file2 (XLSX 17770 kb)

Genes (43): PPP6R2, RNF38, OTOA, NT5C3A, KCNT1, TM2D3, PDCL, MYOM2, AFTPH, ADPRM, TMEM165, PPP3CB, CTNNA1, OR5AN1, GTPBP4, USP34, TNRC6C, RFC4, ECPAS, DGKE, NEGR1, AP1G1, CASP8AP2, TMEM62, PIK3CG, UTRN, ASXL2, SF3B3, ACAP2, DERA, ERICH6B, ZFP64, SLC9C1, ACOT13, TRAPPC11, VIRMA, ORC2, PDLIM1, MAN1C1, TCTN1, TSBP1, PTPN13, PPM1E
Column: 10519_2022_10126_MOESM2_ESM.xlsx-Data_S14-gene
Caption: Supplementary file2 (XLSX 17770 kb)

Paper: PMC9922241
